Paper: PMC10134165
Source: Rummagene, which extracts columns of genes from supplementary tables. Genes are given as human symbols even where the study used another organism, and not in the table's order.

Column: sj-docx-10-tak-10.1177_17539447231168471.docx-0-Node
Caption: sj-docx-10-tak-10.1177_17539447231168471 – Supplemental material for Identification of biomarkers, pathways, and potential therapeutic targets for heart failure using next-generation sequencing data and bioinformatics analysis  Click here for additional data file
Genes (307): ACAD9, AFF1, AFG3L2, AGTRAP, AHR, AIFM1, ANAPC15, ANK1, ANKRD13A, ANXA5, AP1B1, AP2A1, AP2S1, APBA3, ARHGDIA, ARPC1B, ARRB2, ASCC2, ATE1, ATG101, ATN1, ATP13A2, ATXN2L, AUP1, BAG2, BBS12, BBS2, BBS7, BCL3, BRMS1, BSCL2, CALR, CALU, CANX, CBR1, CBX1, CBX6, CCT2, CCT3, CCT6B, CD74, CENPU, CEP192, CEP85, CHST15, CIITA, CIRBP, CLEC11A, CLIC1, CLK1, CLNS1A, CLTA, CNBP, CNPY3, COMT, COQ6, COQ7, COX6A1, COX6B1, COXFA4, CRYAB, CS, CSE1L, CSTA, CUL4A, CYTH2, DACT1, DBNL, DCAF6, DCAF8, DCUN1D2, DDX39A, DECR1, DLD, DOK2, DOT1L, EBNA1BP2, EFHC2, EGFR, EHD2, EIF3I, EIF6, ENY2, EPAS1, ERCC5, EXOSC7, EXT2, FAM219A, FBXL17, FBXO4, FLNA, FSCN1, GHITM, GMNN, GNG12, GSTK1, GSTP1, GTF2H4, HGS, HLA-DPA1, HLTF, HMG20A, HMG20B, HNRNPH3, HOMER3, HSP90AA1, HSP90AB1, HSP90B1, HSPA5, HSPB1, HSPG2, HYOU1, IFIT2, IFIT3, IFT46, IMMT, IMPDH1, IMPDH2, INO80C, IP6K2, IRAK1, IRF3, ITGA2, ITGA3, JARID2, KAT2B, KIF22, KLC2, KLHDC2, KLHL24, KRT18, LACC1, LIFR, LIMK1, LNX1, LRIF1, LRRC59, LTBR, MAP1S, MAP2K1, MCEE, MDH2, MED6, MED8, MIIP, MKRN2, MOAP1, MPRIP, MRPL16, MRPL45, MRPS21, MYH9, MYL6B, MYLK4, N4BP2L2, NAA10, NAB2, NAGK, NANS, NCOA2, NCOA4, NCOR2, NDUFA10, NDUFA13, NDUFA2, NDUFB3, NDUFB8, NDUFC2, NDUFS1, NDUFS2, NDUFS4, NEDD9, NKX2-5, NMNAT1, NOP2, NSMCE2, NSUN4, NXT1, ORC2, OSBPL1A, OSTC, P3H4, P4HA2, P4HB, PACS1, PAK4, PAPOLA, PARD6A, PARL, PCYT1A, PDHB, PDIA3, PDIA4, PDIA6, PDK1, PEX7, PFKP, PFN1, PHYH, PIK3C2B, PIK3R1, PKD1, PLCB3, PLOD3, PLP2, PLXNA3, POLD1, POLD2, POLR2L, POLR3D, PPA2, PPARD, PPIA, PPIB, PPP1R12B, PRELID1, PRKAG1, PSMB10, PSMB8, PSMB9, PTPRB, PUSL1, PYGM, RAB11FIP5, RAI14, RALY, RARB, REEP3, RFC4, RFX5, RGS4, RPLP0, RPN1, RPN2, RPS19, RPS2, RTN3, RTN4, RUNX1, RWDD2B, RYR2, S100A1, S1PR1, SAMD1, SCAMP3, SCRIB, SDHB, SEC31B, SELENBP1, SERPINH1, SF3B4, SH3BGRL3, SH3GL1, SHTN1, SLC25A5, SLC2A4, SLC5A1, SLU7, SMARCA4, SNCG, STIP1, STK16, STXBP2, SUCLG2, SUPT3H, SYF2, TACC1, TADA2B, TAF1A, TAL1, TAP2, TCF3, TFDP2, TGFB1, TGFBR1, TIMP1, TNC, TNFRSF1A, TRAF7, TRAPPC13, TRIM47, TRIM63, TSC22D3, TUBB, TUBB3, TUBB6, TUBGCP5, TYRO3, UQCRB, UQCRC2, UQCRFS1, UQCRQ, USB1, USP2, VASN, VKORC1, WDR37, WWOX, XPO1, XRN1, YBX3, YEATS4, YIF1A, ZBTB16, ZMYM2, ZNF668, ZYX

Column: sj-docx-11-tak-10.1177_17539447231168471.docx-0-Target_Genes; sj-docx-11-tak-10.1177_17539447231168471.docx-0-Target_Genes_1
Caption: sj-docx-11-tak-10.1177_17539447231168471 – Supplemental material for Identification of biomarkers, pathways, and potential therapeutic targets for heart failure using next-generation sequencing data and bioinformatics analysis  Click here for additional data file
Genes (30): AIFM1, ARRB2, CCT2, CCT3, CUL4A, DLD, EGFR, FLNA, HGS, HSP90AA1, HSP90AB1, HSPA5, HSPB1, IFIT3, IMMT, KAT2B, KIF22, LNX1, MYH9, NCOA2, ORC2, PIK3R1, PSMB9, RPS2, SMARCA4, TNFRSF1A, TUBB, XPO1, YEATS4, ZBTB16

Column: sj-docx-11-tak-10.1177_17539447231168471.docx-0-TF
Genes (30): AHR, ARNT, CDC5L, CREB1, DAXX, EGR1, ELK1, FOS, FOSB, FOXO1, GATA2, GTF2H1, JUNB, MAX, MLLT10, MYC, NFYA, POU3F2, RUNX1T1, STAT1, STAT2, STAT3, STAT5B, TOPORS, TSG101, TWIST1, USF1, VHL, XRCC6, YY1
